Paper: PMC3229965
Gene lists read by software from the paper's tables and supplementary files (Rummagene). Names were converted to human gene symbols, whatever the organism studied; row order is not kept.

Column: aging-03-1018.nxml--Gene
Caption: Subsequently, we used Pavlidis Template Matching (PTM) [**2**]  CpG sites with the most significant age-associated changesdermisKCNC3TRIM58WNK2PDE4CCTNND2SPAG6ZNF549HOXA9GCM2CMTM2KCNQ1DNNPTX2TBX5FLJ42486BRF1GRIA2NEF3FOXG1BFAM3BBIRC4BP
Genes (18): BRF1, CMTM2, CTNND2, FAM3B, FOXG1, GCM2, GRIA2, HOXA9, KCNC3, NEFM, NPTX2, PDE4C, SPAG6, TBX5, TRIM58, WNK2, XAF1, ZNF549
